Paper: PMC3758119
Gene lists read by software from the paper's tables and supplementary files (Rummagene). Names were converted to human gene symbols, whatever the organism studied; row order is not kept.

Column: v1.xml-Table_1-Gene_Object
Genes (9): CYP4B1, GAPDH, ICAM1, IFNG, IL10, IL17A, IL4, IL6, TNF
